Gene lists read by software from the paper's tables and supplementary files (Rummagene). Names were converted to human gene symbols, whatever the organism studied; row order is not kept.

Genes (42): ADM, BDNF, CD44, CITED2, CRIP1, CSF2, CX3CR1, DNAJB1, DSP, ERBIN, ERO1A, FOXP1, GSTA4, HSPA1A, ID2, IGF1R, IGF2BP2, IGFBP3, KCNN4, KRT18, KRT19, KRT8, LGALS4, LIF, MAST4, MMP15, MT2A, MYC, NFKB1, NPEPPS, OGT, PBX1, PDK1, PLOD2, RHOB, S100A6, SOX4, SPINT2, SPP1, TET2, TFF1, VCAM1
Column: 41389_2021_311_MOESM2_ESM.xlsx-Sheet1-H_Symbol
Caption: 2a derived from KPC tumor were used to compare their tumorgenicity ability, named as C**1**  Supplementary Table 1

Paper: PMC7930118
